Paper: PMC5032785
Source: Rummagene, which extracts columns of genes from supplementary tables. Genes are given as human symbols even where the study used another organism, and not in the table's order.

Column: cin-suppl.4-2016-001.nxml--GENE_SYMBOL
Caption: strong potential as breast cancer biomarkers and are listed along with their functions in **Table 3**  Carefully selected heterogeneous hub genes from cancer modulesNCAM1NTRK1NTRK2FGFR2FGFR3DCLK1PRKCBPDGFRATLX1SH3GL2SH3GL3SPEGPRKCZROR2FHL1CDH2FLT1EPHB1EPHB2
Genes (15): ANOS1 CBLN1 CRMP1 DPYSL3 DPYSL4 FEZ1 NEURL1 NRG2 NTRK2 PAX6 PDGFRA SOX9 SPOCK1 TBR1 TFAP2B

Column: cin-suppl.4-2016-001.nxml--GENE_HUB
Genes (13): CDH2 DCLK1 EPHB1 EPHB2 FHL1 FLT1 NCAM1 PRKCB PRKCZ ROR2 SH3GL2 SH3GL3 SPEG
